Paper: PMC11269723
Gene lists read by software from the paper's tables and supplementary files (Rummagene). Names were converted to human gene symbols, whatever the organism studied; row order is not kept.

Column: 41598_2024_68054_MOESM13_ESM.xlsx-SRGs-Senescence-Related_Genes
Genes (549): AADAT ABL1 ACMSD ACSS2 ADIPOR2 AGO1 AGO3 AGO4 AKT1 AKT1S1 AKT3 ALDH1A1 ALDH1A3 ALDOC AMBRA1 ANAPC1 ANAPC10 ANAPC11 ANAPC15 ANAPC16 ANAPC2 ANAPC4 ANAPC5 ANAPC7 ANXA3 ANXA5 AOPEP APOD ARG2 ARK2C ASF1A ATG10 ATG12 ATG13 ATG14 ATG16L1 ATG3 ATG5 ATG7 ATM ATP5MC3 ATR B2M BCL2 BCL2L12 BCL6 BECN1 BGLAP BMAL1 BMI1 BMP2 BMPR1A BRAF BRCA2 C1QA C1QB C1QC C3 C4A CA4 CABIN1 CALB1 CALR CBX2 CBX4 CBX6 CBX8 CCL27 CCL3 CCN2 CCN4 CCNA1 CCNA2 CCNB1 CCND1 CCNE1 CCNE2 CD44 CDC16 CDC23 CDC25B CDC26 CDC27 CDK2 CDK4 CDK6 CDKN1A CDKN1B CDKN1C CDKN2A CDKN2B CDKN2C CDKN2D CEBPB CGAS CHEK1 CHEK2 CISD2 CITED2 CLIC4 CLTB CLU COL10A1 COL1A1 COL1A2 COL3A1 COL4A5 COMP COQ7 CREG1 CRYAB CTC1 CX3CL1 CXCL1 CXCL14 CXCL8 CYP1B1 DDC DERL1 DIABLO DNAJA3 E2F1 E2F2 E2F3 E2F4 ECRG4 EDN1 EED EEF1E1 EFCAB14 EFEMP1 EGFR EGR1 EHMT1 EHMT2 EIF2AK1 EIF2AK4 EIF2S2 ELAVL1 ENO1 EP400 ERCC1 ERF ESM1 ETS1 ETS2 EZH2 F3 FABP3 FBXO5 FCGR2A FCGR2B FH FILIP1L FKBP8 FN1 FOS FOXM1 FOXO1 G6PD GABARAP GABARAPL1 GABARAPL2 GAPDH GBA1 GBP2 GFAP GHITM GHRHR GNS GOT1 GOT2 GPNMB GSN GSTA1 GUK1 H1-0 H1-1 H1-2 H1-3 H1-4 H1-5 H2AB1 H2AC14 H2AC20 H2AC4 H2AC6 H2AC7 H2AC8 H2AJ H2AZ1 H2AZ2 H2BC1 H2BC10 H2BC11 H2BC12 H2BC12L H2BC13 H2BC14 H2BC15 H2BC17 H2BC21 H2BC26 H2BC3 H2BC4 H2BC5 H2BC6 H2BC7 H2BC8 H2BC9 H3-3A H3-3B H3-4 H3C1 H3C10 H3C11 H3C12 H3C13 H3C14 H3C15 H3C2 H3C3 H3C4 H3C6 H3C7 H3C8 H4C1 H4C11 H4C12 H4C13 H4C14 H4C15 H4C4 H4C5 H4C6 H4C8 H4C9 HAAO HBA1 HBS1L HCST HIRA HK1 HLA-G HMGA1 HMGA2 HPS5 HRAS HSP90AA1 HSPA2 HTATIP2 HTRA1 HYAL2 ICAM1 ID1 ID2 IDE IDO1 IDO2 IFI16 IFNB1 IFNG IGF1R IGFBP1 IGFBP2 IGFBP3 IGFBP4 IGFBP5 IGFBP6 IGFBP7 IGSF3 IL1A IL1B IL1R2 IL24 IL3 IL33 IL6 IL6R IL6ST ING1 ING2 INHBA INPP5D INS IRF1 IRF5 IRF7 ISG15 JCHAIN JUN KAT5 KAT6A KDM6B KIR2DL4 KLF5 KMO KMT2A KRAS KYNU LAMP1 LAMP2 LAPTM5 LDHA LEP LGALS3 LIMS1 LITAF LMNA LMNB1 LRRK2 LYZ MAGEA2 MAGEA2B MAP1LC3A MAP1LC3B MAP1LC3C MAP2K1 MAP2K3 MAP2K4 MAP2K6 MAP2K7 MAP3K3 MAP3K5 MAP4K4 MAPK1 MAPK10 MAPK11 MAPK14 MAPK3 MAPK7 MAPK8 MAPK9 MAPKAPK2 MAPKAPK3 MAPKAPK5 MARCHF5 MARCKS MDH1 MDH2 MDM2 MDM4 ME1 ME2 MGST1 MIF MINK1 MLST8 MME MMP1 MMP14 MNT MORC3 MOV10 MPEG1 MRE11 MSH2 MSH6 MSN MT1F MTOR MYC NAMPT NBN NDN NDRG1 NDUFB11 NEK4 NEK6 NF1 NFKB1 NME2 NMNAT2 NOS1 NOX4 NPC2 NPM1 NR5A1 NREP NSMCE2 NUAK1 NUP62 OPA1 PARP1 PAWR PCNA PCSK6 PDCD4 PDHA1 PDK1 PDP2 PEA15 PGK1 PHC1 PHC2 PHC3 PIK3C3 PKM PLA2R1 PLAT PLAU PLK2 PML PNPT1 POT1 PPP2CA PRDM2 PRELP PRKAA1 PRKCA PRKCD PSMD11 PTEN PTGES3 QPRT RAB13 RAB31 RAB5B RABGGTA RAC1 RAD50 RAD54B RAD54L RAF1 RASA3 RB1 RB1CC1 RBBP4 RBBP7 RBL1 RBL2 RELA RGL2 RHOB RING1 RNASEL RNF2 RNF213 ROMO1 RPS27A RPS6KA1 RPS6KA2 RPS6KA3 RRAS RSL1D1 S100A11 S100A4 S100A6 SCO2 SEC63 SERPINB2 SERPINE1 SERPING1 SGK1 SH3GLB1 SIRT1 SIRT2 SIRT3 SIRT5 SLC2A1 SLC2A4 SLC30A10 SLC39A1 SLC39A2 SLC39A3 SLC39A4 SMAD3 SMAD4 SMC5 SMC6 SMPD1 SMURF2 SOD1 SPARC SPI1 SPP1 SQSTM1 SRC SRF STAT1 STAT3 SUZ12 TBX2 TBX3 TDO2 TEP1 TERF1 TERF2 TERF2IP TERT TES TFAP2A TFCP2L1 TFDP1 TFDP2 TFRC TGFB1 TGFB1I1 TH THBS1 TINF2 TLR4 TMED10 TNF TNFAIP2 TNFAIP3 TNFSF15 TNIK TNKS TNRC6A TNRC6B TNRC6C TP53 TP63 TSPYL5 TWIST1 TXN TXNIP UBA52 UBB UBC UBE2C UBE2D1 UBE2E1 UBE2S UBN1 ULK1 ULK3 UQCRFS1 UQCRQ UVRAG VASH1 VAT1 VENTX VIM VTN VWF WNT1 WNT16 WRN XRCC5 XRCC6 YBX1 YPEL3 ZKSCAN3 ZMIZ1 ZMPSTE24 ZNF277 ZNF354A

Column: 41598_2024_68054_MOESM13_ESM.xlsx-IRGs-Immune-Related_Genes
Genes (1375): A2M ABCC4 ACKR1 ACKR2 ACKR3 ACKR4 ACO1 ACTA1 ACTG1 ACVR1B ACVR1C ACVR2A ACVR2B ACVRL1 ADA2 ADAR ADCYAP1R1 ADIPOQ ADIPOR1 ADIPOR2 ADM ADM2 ADRB1 ADRB2 ADRM1 AEN AGER AGRP AGT AGTR1 AGTR2 AHNAK AIMP1 AKT1 AKT2 AKT3 ALB AMBN AMELX AMH AMHR2 ANGPT1 ANGPT4 ANGPTL1 ANGPTL2 ANGPTL3 ANGPTL4 ANGPTL5 ANGPTL6 ANGPTL7 ANOS1 ANXA6 AP3B1 APLN APLNR APOBEC3A APOBEC3C APOBEC3F APOBEC3G APOBEC3H APOD APOH APOM AQP9 AR ARAF AREG ARG2 ARRB1 ARTN AVP AVPR1A AVPR1B AVPR2 AZGP1 AZU1 B2M BACH2 BCL10 BCL3 BDNF BECN1 BID BIRC5 BLNK BMP1 BMP10 BMP15 BMP2 BMP3 BMP4 BMP5 BMP6 BMP7 BMP8A BMP8B BMPR1A BMPR1B BMPR2 BPHL BPI BPIFA1 BPIFA2 BPIFA3 BPIFB1 BPIFB2 BPIFB3 BPIFB4 BPIFB6 BPIFC BRAF BRD8 BST2 BTC BTK C3 C3AR1 C5 C5AR1 C5AR2 C8G CACYBP CALCA CALCB CALCR CALCRL CALR CAMP CANX CARD11 CASP3 CAT CBL CBLB CBLC CCK CCL1 CCL11 CCL13 CCL14 CCL15 CCL16 CCL17 CCL18 CCL19 CCL2 CCL20 CCL21 CCL22 CCL23 CCL24 CCL25 CCL26 CCL27 CCL28 CCL3 CCL3L1 CCL3L3 CCL4 CCL4L1 CCL4L2 CCL5 CCL7 CCL8 CCN1 CCN2 CCN3 CCR1 CCR10 CCR3 CCR4 CCR5 CCR6 CCR7 CCR8 CCR9 CCRL2 CD14 CD19 CD1A CD1B CD1C CD1D CD1E CD209 CD22 CD244 CD247 CD28 CD320 CD3D CD3E CD3G CD4 CD40 CD40LG CD48 CD70 CD72 CD74 CD79A CD79B CD81 CD86 CD8A CD8B CDC42 CDH1 CDK4 CDNF CELA1 CER1 CETP CGA CGB1 CGB2 CGB3 CGB5 CGB7 CGB8 CHGA CHGB CHIT1 CHP1 CHP2 CHUK CIITA CKLF CLCF1 CLDN4 CLEC11A CLEC4M CMA1 CMKLR1 CMTM1 CMTM2 CMTM3 CMTM4 CMTM5 CMTM6 CMTM7 CMTM8 CNTF CNTFR COLEC10 COLEC12 CORT CR2 CRABP1 CRABP2 CREB1 CRH CRHR1 CRHR2 CRIM1 CRIPTO CRIPTO3 CRLF1 CRLF2 CRLF3 CRP CSF1 CSF1R CSF2 CSF2RA CSF2RB CSF3 CSF3R CSH1 CSH2 CSHL1 CSK CSPG5 CSRP1 CST4 CTF1 CTLA4 CTSB CTSE CTSG CTSL CTSS CX3CL1 CX3CR1 CXCL1 CXCL10 CXCL11 CXCL12 CXCL13 CXCL14 CXCL16 CXCL17 CXCL2 CXCL3 CXCL5 CXCL6 CXCL8 CXCL9 CXCR1 CXCR2 CXCR3 CXCR4 CXCR5 CXCR6 CYBB CYLD CYSLTR1 CYSLTR2 DAXX DCD DCK DDX17 DEFA1 DEFA1B DEFA3 DEFA4 DEFA5 DEFA6 DEFB1 DEFB103A DEFB103B DEFB104A DEFB104B DEFB105A DEFB105B DEFB106A DEFB106B DEFB107A DEFB107B DEFB108B DEFB110 DEFB112 DEFB113 DEFB114 DEFB115 DEFB116 DEFB118 DEFB119 DEFB121 DEFB123 DEFB124 DEFB125 DEFB126 DEFB127 DEFB128 DEFB129 DEFB130A DEFB130B DEFB131A DEFB131B DEFB132 DEFB134 DEFB135 DEFB136 DEFB4A DEFB4B DES DHX58 DKK1 DLL4 DMBT1 DUOX1 DUOX2 EBI3 ECD ECPAS EDN1 EDN2 EDN3 EDNRA EDNRB EED EGF EGFR EIF2AK2 ELANE ELAVL1 ELN ENDOU ENG EPGN EPO EPOR EPPIN ERAP1 ERAP2 EREG ESM1 ESR1 ESR2 ESRRA ESRRB ESRRG F2R F2RL1 FABP12 FABP2 FABP3 FABP4 FABP5 FABP6 FABP7 FABP9 FAM3B FAM3C FAM3D FAS FASLG FCER1G FCGR2B FCGR3A FCGR3B FCGRT FCN2 FGA FGF1 FGF10 FGF11 FGF12 FGF13 FGF14 FGF16 FGF17 FGF18 FGF19 FGF2 FGF20 FGF21 FGF22 FGF23 FGF3 FGF4 FGF5 FGF6 FGF7 FGF8 FGF9 FGFR1 FGFR2 FGFR3 FGFR4 FGFRL1 FGR FIGNL2 FLT1 FLT3 FLT3LG FLT4 FOS FPR1 FPR2 FSHB FSHR FURIN FYN GAL GALP GALR2 GALR3 GAST GBP2 GCG GCGR GDF1 GDF10 GDF11 GDF15 GDF2 GDF3 GDF5 GDF6 GDF7 GDF9 GDNF GFAP GH1 GH2 GHR GHRH GHRHR GHRL GHSR GIP GIPR GKN1 GLP1R GLP2R GMFB GMFG GNAI1 GNLY GNRH1 GNRH2 GNRHR GPER1 GPHA2 GPHB5 GPI GPR17 GPR32 GPR33 GRAP2 GRB2 GREM1 GREM2 GRK2 GRN GRP GSK3B GUCA2A GZMB HAMP HBEGF HCK HCST HDAC1 HDGF HDGFL3 HFE HGF HJV HLA-A HLA-B HLA-C HLA-DMA HLA-DMB HLA-DOA HLA-DOB HLA-DPA1 HLA-DPB1 HLA-DQA1 HLA-DQA2 HLA-DQB1 HLA-DRA HLA-DRB1 HLA-DRB3 HLA-DRB4 HLA-DRB5 HLA-E HLA-F HLA-G HMGB1 HMOX1 HNF4A HNF4G HRAS HRG HSP90AA1 HSP90AB1 HSPA1A HSPA1B HSPA1L HSPA2 HSPA4 HSPA5 HSPA6 HSPA8 HTN1 HTN3 HTR1A HTR3A HTR3B HTR3C HTR3D HTR3E IAPP ICAM1 ICAM2 ICOS IDO1 IFI30 IFIH1 IFITM1 IFNA1 IFNA10 IFNA13 IFNA14 IFNA16 IFNA17 IFNA2 IFNA21 IFNA4 IFNA5 IFNA6 IFNA7 IFNA8 IFNAR1 IFNAR2 IFNB1 IFNE IFNG IFNGR1 IFNGR2 IFNK IFNL1 IFNL2 IFNL3 IFNLR1 IFNW1 IGF1 IGF1R IGF2 IGF2R IGH IGK IGL IKBKB IKBKE IKBKG IL10 IL10RA IL10RB IL11 IL11RA IL12A IL12B IL12RB1 IL12RB2 IL13 IL13RA1 IL13RA2 IL15 IL15RA IL16 IL17A IL17B IL17C IL17D IL17F IL17RA IL17RB IL17RC IL17RD IL17RE IL18 IL18R1 IL18RAP IL19 IL1A IL1B IL1R1 IL1R2 IL1RAP IL1RN IL2 IL20 IL20RA IL20RB IL21 IL21R IL22 IL22RA1 IL22RA2 IL23A IL23R IL24 IL25 IL26 IL27 IL27RA IL2RA IL2RB IL2RG IL3 IL31 IL31RA IL32 IL33 IL33R IL34 IL36A IL36B IL36G IL36R IL36RN IL37 IL38 IL3RA IL4 IL4R IL5 IL5RA IL6 IL6R IL6ST IL7 IL7R IL9 IL9R ILK INHA INHBA INHBB INHBC INHBE INPP5D INS INS-IGF2 INSL3 INSL4 INSL5 INSL6 INSR IREB2 IRF1 IRF3 IRF5 IRF7 IRF9 ISG15 ISG20 ISG20L2 ITGAL ITGAV ITGB2 ITK JAG1 JAG2 JAK1 JAK2 JUN JUND KCNH2 KDR KIR2DL1 KIR2DL2 KIR2DL3 KIR2DL4 KIR2DL5A KIR2DS1 KIR2DS3 KIR2DS4 KIR2DS5 KIR3DL1 KIR3DL2 KIR3DL3 KITLG KL KLKB1 KLRC1 KLRC2 KLRC3 KLRC4 KLRD1 KLRK1 KNG1 KRAS LACRT LALBA LANCL1 LAT LBP LCK LCN1 LCN10 LCN12 LCN15 LCN2 LCN6 LCN8 LCN9 LCNL1 LCP2 LEAP2 LECT2 LEFTY1 LEFTY2 LEP LEPR LGMN LGR4 LGR5 LGR6 LHB LHCGR LIF LIFR LILRB3 LIMS1 LMBR1 LMBR1L LOC102723407 LOC102724971 LPA LRP1 LRSAM1 LTA LTB LTB4R LTB4R2 LTBP1 LTBP2 LTBP3 LTBP4 LTBR LTF LYN LYZ MALT1 MANF MAP2K1 MAP2K2 MAP3K14 MAP3K8 MAPK1 MAPK14 MAPK3 MAPK8 MAPT MARCO MASP1 MASP2 MAVS MBL2 MC1R MC2R MC3R MC4R MCHR1 MCHR2 MDK MET MIA MICA MICB MIF MLN MLNR MMP12 MMP9 MPL MPO MR1 MSR1 MSTN MTNR1A MTNR1B MUC4 MUC5AC MX1 MX2 MYDGF NAMPT NCK1 NCK2 NCOR2 NCR1 NCR2 NCR3 NDP NDRG1 NEDD4 NENF NEO1 NFAT5 NFATC1 NFATC2 NFATC3 NFATC4 NFKB1 NFKBIA NFKBIB NFKBIE NFKBIZ NFYA NFYB NFYC NGF NGFR NLRX1 NMB NMBR NOD1 NOD2 NODAL NOS1 NOS2 NOX1 NOX3 NOX4 NOX5 NPFF NPPA NPPB NPPC NPR1 NPR3 NPY NR0B1 NR0B2 NR1D1 NR1D2 NR1H2 NR1H3 NR1H4 NR1I2 NR1I3 NR2C1 NR2C2 NR2E1 NR2E3 NR2F1 NR2F2 NR2F6 NR3C1 NR3C2 NR4A1 NR4A2 NR4A3 NR5A1 NR5A2 NR6A1 NRAS NRG1 NRG2 NRG3 NRG4 NRP1 NRP2 NRTN NTF3 NTF4 NTS NUDT6 OAS1 OASL OBP2A OBP2B OGFR OGN OLR1 OPRD1 OPRK1 OPRL1 OPRM1 ORM1 ORM2 OSGIN1 OSM OSMR OSTN OXT OXTR PAEP PAK1 PAK2 PAK3 PAK4 PAK5 PAK6 PCSK1 PCSK2 PDCD1 PDF PDGFA PDGFB PDGFC PDGFD PDGFRA PDGFRB PDGFRL PDIA2 PDIA3 PDK1 PDYN PENK PF4 PF4V1 PGC PGF PGLYRP1 PGLYRP2 PGLYRP3 PGLYRP4 PGR PGRMC2 PI15 PI3 PIK3CA PIK3CB PIK3CD PIK3CG PIK3R1 PIK3R2 PIK3R3 PIK3R5 PLA2G2A PLAAT4 PLAU PLAUR PLCG1 PLCG2 PLSCR1 PLTP PLXNA1 PLXNA2 PLXNA3 PLXNA4 PLXNB1 PLXNB2 PLXNB3 PLXNC1 PLXND1 PMCH PML PMP2 PNOC POMC PPARA PPARD PPARG PPBP PPIA PPP3CA PPP3CB PPP3CC PPP3R1 PPP3R2 PPP4C PPY PRDX1 PRDX2 PRF1 PRKCA PRKCB PRKCG PRKCQ PRL PRLH PRLHR PRLR PROC PROCR PROK1 PROK2 PRTN3 PSMB8 PSMC1 PSMC2 PSMC3 PSMC4 PSMC5 PSMC6 PSMD1 PSMD10 PSMD11 PSMD13 PSMD14 PSMD2 PSMD3 PSMD4 PSMD5 PSMD6 PSMD7 PSMD8 PSME1 PSME2 PSME3 PSPN PTAFR PTGDR PTGDR2 PTGDS PTGER1 PTGER2 PTGER3 PTGER4 PTGFR PTGS2 PTH PTH1R PTH2 PTH2R PTHLH PTK2 PTK2B PTN PTPN11 PTPN6 PTPRC PTX3 PYY QRFP R3HDML RABEP1 RABEP2 RAC1 RAC2 RAC3 RAET1E RAET1G RAET1L RAF1 RARA RARB RARG RASGRP1 RASGRP3 RBP1 RBP2 RBP4 RBP5 RBP7 REG1A REG3G RELA RELB RETN RETNLB RFX5 RFXANK RFXAP RHOA RIGI RLN1 RLN2 RLN3 RNASE2 RNASE3 RNASE7 RNASEL ROBO1 ROBO2 ROBO3 RORA RORB RORC RSAD2 RXFP1 RXFP2 RXFP3 RXRA RXRB RXRG S100A1 S100A10 S100A11 S100A12 S100A13 S100A14 S100A16 S100A2 S100A3 S100A5 S100A6 S100A7 S100A7A S100A8 S100A9 S100B S100G S100P S100Z S1PR1 S1PR2 SAA1 SAA2 SBDS SCG2 SCGB3A1 SCT SCTR SDC1 SDC2 SDC3 SDC4 SECTM1 SEM1 SEMA3A SEMA3B SEMA3C SEMA3D SEMA3E SEMA3F SEMA3G SEMA4A SEMA4B SEMA4C SEMA4D SEMA4F SEMA4G SEMA5A SEMA5B SEMA6A SEMA6B SEMA6C SEMA6D SEMA7A SEMG1 SEMG2 SEPTIN7 SERPINA3 SERPIND1 SFTPA1 SFTPA2 SFTPD SH2D1A SH2D1B SH3BP2 SHC1 SHC2 SHC3 SHC4 SKIC2 SLC10A2 SLC11A1 SLC22A17 SLC29A3 SLC40A1 SLIT1 SLIT2 SLPI SLURP1 SOCS1 SOCS3 SOD1 SORT1 SOS1 SOS2 SP1 SPAG11A SPAG11B SPINK5 SPP1 SRC SST SSTR1 SSTR2 SSTR5 STAB2 STAT1 STAT3 STC1 STC2 STING1 SYK SYTL1 TAC1 TACR1 TAFA1 TAFA2 TAFA3 TAFA4 TAFA5 TANK TAP1 TAP2 TAPBP TAPBPL TBK1 TCF7L2 TCHHL1 TEC TEK TFR2 TFRC TG TGFA TGFB1 TGFB2 TGFB3 TGFBR1 TGFBR2 TGFBR3 THBS1 THPO THRA THRB TIE1 TINAGL1 TK2 TKFC TLR1 TLR2 TLR3 TLR4 TLR7 TLR8 TMPRSS6 TMSB10 TMSB15A TMSB15B TMSB4X TMSB4Y TNC TNF TNFAIP3 TNFRSF10A TNFRSF10B TNFRSF10C TNFRSF10D TNFRSF11A TNFRSF11B TNFRSF12A TNFRSF13B TNFRSF13C TNFRSF14 TNFRSF17 TNFRSF18 TNFRSF19 TNFRSF1A TNFRSF1B TNFRSF21 TNFRSF25 TNFRSF4 TNFRSF6B TNFRSF8 TNFRSF9 TNFSF10 TNFSF11 TNFSF12 TNFSF13 TNFSF13B TNFSF14 TNFSF15 TNFSF18 TNFSF4 TNFSF8 TNFSF9 TOR2A TPM2 TPT1 TRAF3 TRH TRHR TRIM22 TRIM27 TRIM5 TRPC4AP TSHB TSHR TSLP TUBB3 TXK TXLNA TYK2 TYMP TYROBP UBR1 UBXN1 UCN UCN2 UCN3 ULBP1 ULBP2 ULBP3 UMODL1 UNC93B1 UTS2 UTS2B VAV1 VAV2 VAV3 VCAM1 VDR VEGFA VEGFB VEGFC VEGFD VGF VIM VIP VIPR1 VIPR2 VTN WFDC2 WFIKKN1 WNT5A XCL1 XCL2 XCR1 ZAP70 ZC3HAV1 ZC3HAV1L ZYX

Column: 41598_2024_68054_MOESM13_ESM.xlsx-ISGs-Immunosenescence-Related_Genes
Genes (99): ADIPOR2 AKT1 AKT3 APOD ARG2 B2M BECN1 BMP2 BMPR1A BRAF C3 CALR CCL27 CCL3 CCN2 CDK4 CX3CL1 CXCL1 CXCL8 EDN1 EED EGFR ELAVL1 ESM1 FABP3 FCGR2B FOS GBP2 GFAP GHRHR HCST HLA-G HRAS HSP90AA1 HSPA2 ICAM1 IDO1 IFNB1 IFNG IGF1R IL1A IL1B IL1R2 IL24 IL3 IL33 IL6 IL6R IL6ST INHBA INPP5D INS IRF1 IRF5 IRF7 ISG15 JUN KIR2DL4 KRAS LEP LIMS1 LYZ MAP2K1 MAPK1 MAPK14 MAPK3 MAPK8 MIF NAMPT NDRG1 NFKB1 NOS1 NOX4 NR5A1 PDK1 PLAU PML PRKCA PSMD11 RAC1 RAF1 RELA RNASEL S100A11 S100A6 SOD1 SPP1 SRC STAT1 STAT3 TFRC TGFB1 THBS1 TLR4 TNF TNFAIP3 TNFSF15 VIM VTN
